Paper: PMC11719030
Gene lists read by software from the paper's tables and supplementary files (Rummagene). Names were converted to human gene symbols, whatever the organism studied; row order is not kept.

Column: sfae356_supplemental_file.pdf-3-PKD1
Genes (9): AGXT, AVPR2, COL4A4, COL4A5, FN1, HNF1B, PKD1, PKD2, PKHD1
